Paper: PMC12370517
Gene lists read by software from the paper's tables and supplementary files (Rummagene). Names were converted to human gene symbols, whatever the organism studied; row order is not kept.

Column: Table2.xlsx-2-Unnamed_3
Genes (63): CD109, SCGB3A1, TGFB1, ARSB, NME2, APCS, CCIN, NEK1, PLA2G7, SAA2, TEX54, MMRN2, VIM, CRISP3, COL1A1, OMD, FGL1, ADAMTSL4, CA1, MOGAT2, INHBC, PNPLA8, ANXA5, HYDIN, ACSL4, SAA1, BASP1, PF4V1, RAN, CSTB, HYOU1, KRT85, KPLCE, MBL2, ACTA2, S100A6, TUBA1B, MRC2, ALB, TFAP2D, AQR, PRDX2, CCDC13, IGF2, HBD, LTBP1, PRDX1, SMG8, EEF2, CA2, ABCC3, CFAP74, SERPINB12, SYNCRIP, GP5, PROCR, KRT6B, TSC1, HSP90AA1, PUS7L, THOC5, SOD3, PDZD7
